Paper: PMC3766266 (part 73 of 105)
Gene lists read by software from the paper's tables and supplementary files (Rummagene). Names were converted to human gene symbols, whatever the organism studied; row order is not kept.

Column: 1476-4598-12-70-S6.xlsx-c2_all_v3_1_symbols_7ARACNE_FAe-Unnamed_227
Genes (447): ABCC5, ABL1, ABLIM1, ACADS, ACTB, ADAMTS3, ADCY1, ADGRA1, ADIPOR2, ADRA2A, AGL, AJUBA, AKR1D1, AKT3, ALB, AMDHD2, ANAPC15, ANXA7, API5, APOBEC3B, APOC1, APOH, APRT, ARF6, ARHGAP1, ASS1, ATG3, ATP10B, ATP6V0E2, ATP7B, ATRX, AURKB, BAG4, BBS2, BCAS2, BCL2, BCL2L12, BDKRB1, BGN, BNIP3, C1orf116, C6, CACNA2D1, CAPN2, CAPN3, CASP8, CBX4, CCL28, CCR1, CCT6A, CD1D, CD74, CD9, CDA, CDC26, CDC7, CDH4, CDK16, CDK3, CEL, CKAP4, CKS2, CMPK2, CMTM8, CNKSR2, CNPY2, CNRIP1, CNTNAP1, COL18A1, COL1A1, COL27A1, COL5A1, COLEC12, COXFA4L3, CPA1, CRABP2, CREBZF, CRYBA2, CSN3, CTSC, CTSD, CXCL16, DAB1, DBP, DCK, DCP2, DFFB, DHX9, DLGAP2, DLGAP4, DMWD, DPF2, DUSP23, DUSP4, DXO, E2F1, EEF1A2, EFNB3, EFR3B, EHD3, ELOVL2, EMILIN3, EMP1, ENTPD5, EOMES, EPM2AIP1, ERLIN2, ERRFI1, F3, FA2H, FAM3C, FBXW5, FCGRT, FES, FGF19, FGF21, FGFRL1, FLNC, FNBP1, FNBP1L, FOXK1, FOXN3, FPR1, FRMPD1, FZD1, GAB2, GALNT2, GAMT, GAPVD1, GBP4, GGA2, GGH, GID8, GLUD1, GLYAT, GMNN, GNAS, GNB4, GNE, GNG2, GOLGA5, GORASP1, GORASP2, GPD1, GPD2, GPRC6A, GRM8, GSTM2, GTSE1, H2AX, HAUS8, HIC2, HK2, HLX, HNRNPA1, HNRNPDL, HOXB6, HOXC6, HS6ST2, HSD17B1, HSPA1A, HSPA4, HTR5A, HTRA1, ID2, IFI44, IFNAR1, IGF1R, IL18BP, IL32, INPP5D, IQGAP3, ISL1, ISL2, ISOC1, JUNB, JUP, KCNK15, KDELR2, KDM4A, KHDRBS3, KIF11, KIF21A, KIF4A, KLF11, KLHL3, KNL1, KRI1, KRR1, KRT34, LGALS1, LHFPL2, LMLN, LMTK2, LPP, LRATD1, LRFN4, LRIG1, LRP11, LSM11, LST1, LUC7L, LYRM9, MAFA, MANBA, MANSC1, MAP3K4, MAP3K5, MAP3K7, MARCKS, MARCO, MASTL, MCM2, MEAK7, MEF2C, MGAT3, MGAT5B, MLH3, MMP10, MMP24, MMP9, MPC1, MR1, MRPS10, MSTO1, MTF1, MUC3A, MYD88, MYO1E, MYOF, NBEAL1, NCK1, NEK2, NEK4, NEUROG3, NHP2, NID1, NINJ1, NME1, NME5, NMU, NNMT, NOP16, NOP56, NPAS2, NPC1, NPHP3, NPTX2, NR3C1, NUBP2, NUDT3, NUPR1, OGA, OR4D9, OR4K2, ORC1, OSBPL3, P2RY6, PAK1, PAQR4, PAQR9, PCCA, PCDH7, PCYT2, PDCD2, PDCD4, PDE1C, PDE5A, PDK1, PDK2, PDS5A, PECAM1, PELI2, PGBD3, PHIP, PHLDA2, PIKFYVE, PLAUR, PLBD1, PLCD3, PLEKHA1, PLK1, PLK2, POLE, POP1, POU3F1, POU4F1, PPFIA1, PPFIBP1, PPIB, PPL, PPP1R14D, PPP1R15A, PRIM1, PRKD2, PRKD3, PRKDC, PRMT2, PRPF19, PRRX1, PSAT1, PSRC1, PTHLH, PTPRH, PWWP2B, PXK, PXN, RAB38, RAB3GAP2, RABGAP1, RAD23B, RAPGEF3, RASGRP2, RB1, RBBP5, RBM4B, RBP4, RDH10, RFC3, RFXANK, RGN, RGS17, RHOBTB3, RHOC, RND3, RNF113A, RNF128, RNF144B, RNF6, ROR2, RPGRIP1, RPL22, RPN1, RPP40, RPS6KA5, RRAD, RRP7A, RTN4, RUFY3, RUNX3, RYK, SACK1D, SCN3B, SCRN3, SDC3, SECISBP2, SELL, SEPHS2, SH3BP4, SH3GLB1, SH3YL1, SHISAL1, SLC24A1, SLC25A30, SLC25A4, SLC27A2, SLC29A2, SLC75A1, SLC7A6, SMAD4, SMIM3, SMPD1, SOAT1, SOD2, SON, SPATA2, SQSTM1, SRSF5, SRSF9, ST6GAL1, STAP2, STBD1, STK26, STK32B, STON1-GTF2A1L, STX4, SUN1, SYNM, TAF11, TBC1D10B, TBC1D9, TBP, TCF3, TGFBI, TGFBR2, TGIF1, THEMIS2, TIGD6, TLK1, TLR10, TMA7, TMEM120A, TMEM132A, TMEM156, TMEM260, TMLHE, TNFRSF18, TNFRSF25, TNS1, TOR1A, TOX3, TPD52L1, TPH2, TRA2B, TRAF5, TRAPPC10, TRAPPC13, TRAPPC14, TRIM34, TRMT5, TSLP, TSPAN1, TSPYL4, TSSK2, TUBGCP2, TXNL4A, TYK2, UBE2E1, UBE2M, UBE2V2, UBL4A, UFSP2, UQCRC2, UTRN, VAMP5, VCAM1, VDAC1, VIM, VMA12, WDR54, WWTR1, XBP1, YIPF5, YKT6, ZBTB16, ZBTB46, ZC3H4, ZCCHC10, ZHX2, ZMYM6, ZNF10, ZNF18, ZNF280D, ZNF283, ZNF395, ZNF430, ZNF557

Column: 1476-4598-12-70-S6.xlsx-c2_all_v3_1_symbols_7ARACNE_FAe-Unnamed_228
Genes (445): ABCB10, ABCC2, ABCC6, ABCG2, ACTR2, ADAM17, ADCY8, ADGRB2, ADGRG1, ADM5, AIFM2, ALDOA, ANGPTL4, ANKRD55, ANP32A, ANXA11, AOX1, APOBR, APOD, AREG, ARF6, ARHGDIB, ARHGEF18, AS3MT, ASB13, ASPM, ASS1, ATAT1, ATG16L2, ATM, ATP13A3, ATP7A, ATR, B3GALT6, B4GALT4, BAG5, BAHCC1, BDKRB2, BEX5, BID, BLM, BLNK, BMAL1, BMP2K, BMPR1B, BNC1, BPGM, BRD3OS, C16orf46, C3, C3AR1, C6orf120, CABLES1, CADM2, CANT1, CAP2, CAPNS1, CAPRIN1, CAV2, CCDC86, CCN2, CCND3, CD19, CD200, CD44, CDC25A, CDC42BPA, CDCA5, CDCA7, CDH1, CELSR2, CEP95, CHML, CHRD, CHRNB4, CHRNG, CLDN4, CLEC3B, CLIC3, CLMN, CMPK1, CNKSR3, COA6, COCH, COL9A3, COMMD4, COPS3, CTNNAL1, CTTNBP2NL, CWC27, CYP17A1, CYP3A4, CYP4F11, CYREN, DACT2, DCST2, DDR1, DDX10, DECR1, DELE1, DEPTOR, DESI2, DGKA, DHRS3, DLC1, DMAC2L, DMRTA1, DNAJC15, DNAJC17, DNAJC9, DNM3, DNMT1, DPYD, DUSP1, DUSP29, DUSP3, DUSP5, EBI3, EFHD2, EFR3A, EHD1, EIF1AX, EIF2S1, EIF2S3, EIF3I, ELFN1, ELOC, EPB41L3, ESRRG, ETNK2, ETS2, ETV5, FAH, FAM3A, FAM43A, FAR1, FBP1, FBXO21, FGD1, FGD3, FKBP11, FKBP1A, FLII, FLT3, FNBP4, FOXA1, FOXC1, FOXF1, FPR2, FYN, G6PC3, GADD45B, GAL, GALNT3, GATA3, GCAT, GIMAP8, GLA, GNAI1, GNG2, GOLIM4, GPAM, GPC1, GPSM3, GRSF1, GSN, GSTA3, H2AJ, H2BC13, HBP1, HERC2, HOMER3, HPS1, HSD17B8, HSP90B1, HSPH1, ID1, IFNGR1, IMPDH1, IRX4, ITGA7, ITGB3BP, IVD, IVNS1ABP, JUNB, KCNAB1, KCNMA1, KDM5B, KHSRP, KIAA1549L, KIF11, KLHDC2, KPNA5, KRT14, KTN1, KYNU, LAMA2, LBR, LCORL, LEPR, LIAS, LIX1, LMNB1, LMOD1, LOX, LRBA, LRFN4, LRSAM1, LYZ, MAGED2, MAGEH1, MAL, MAP3K20, MAP7D1, MATCAP2, MB, MBTPS2, MCCC2, MCM7, MCPH1, MED14, MICA, MIS18A, MKX, MMP10, MNMIP1, MRE11, MRPL18, MRPS16, MRTFB, MSC, MSH2, MSR1, MSX2, MUC1, MYB, MYBPC2, MYDGF, MYH1, MYLIP, NAALAD2, NADSYN1, NAGS, NAP1L1, NAT1, NDC1, NDUFB3, NEDD4, NEU1, NF2, NFE2L3, NICOL1, NKAIN3, NKX3-2, NLN, NME1, NME4, NOL7, NPR2, NR0B1, NR3C1, NRF1, NSA2, NSMF, NT5C3A, NUDT18, NUF2, NUP98, OAT, OR4K13, OR51B6, OTC, OTX1, P2RY11, PAQR4, PARD6B, PCDHGC5, PDE12, PDE8B, PDGFA, PDGFRL, PELI3, PFKFB2, PHEX, PI15, PITX2, PKD2, PLA2G12B, PLAAT4, PLEKHA1, PLGLB2, PLXND1, PPA2, PPARGC1A, PRDM2, PRKAG1, PRKAG2, PRKCD, PRKCQ, PRODH, PSAT1, PSMD3, PSME1, PSME4, PSMG1, PTAFR, PTCH1, PTGS1, PTMA, PTPN21, PTPRB, PTPRD, PUSL1, QPRT, QRFPR, QSOX2, RAB18, RABIF, RARS1, RCN2, RESF1, REXO2, RFC5, RFFL, RGS16, RIN2, RMDN1, RNF115, RORB, RPGR, RPL10A, RUNX1T1, RUNX3, RXRA, RXRG, RYBP, S100A13, S100A4, S100A9, SAP30, SDAD1, SEPHS2, SEPTIN11, SERBP1, SERPINE2, SFPQ, SGPL1, SH2D4A, SHOX2, SIRAL1, SKAP2, SLC16A7, SLC25A13, SLC25A15, SLC26A4, SLC2A1, SLC2A4RG, SLC38A1, SLC5A1, SLC7A11, SLC9A8, SLCO2A1, SMAD4, SMARCA1, SMC5, SMIM13, SMYD5, SNRPA, SNRPC, SOCS5, SPAG9, SPANXC, SPESP1, SPIN4, SPTBN1, SQLE, SREK1, SRPX, SRSF1, ST3GAL1, STC2, STEAP4, STK38L, STMN1, STMN3, STX5, SUZ12, SYNCRIP, SYNJ2BP, SYT7, TACR2, TAF1A, TCF7L1, TCFL5, TFF1, THOP1, TK1, TLN1, TMEM174, TMEM234, TMSB10, TNFRSF10C, TNFRSF11A, TNFRSF11B, TNFRSF21, TNNI2, TOMM7, TRAIP, TRIP10, TROAP, TSPAN3, TTYH3, TUBB, TUBB2B, TXN, U2SURP, UBR4, UCK1, UNC5C, UPF3B, UQCRC1, UTP14A, VEZF1, VPS8, WDCP, WDR25, WEE1, WIPI1, WLS, WNT2, WWTR1, YES1, YLPM1, YOD1, ZC3H6, ZCCHC4, ZER1, ZFP36L1, ZFR2, ZIC3, ZNF12, ZNF239, ZNF567, ZNF573, ZNF841

Column: 1476-4598-12-70-S6.xlsx-c2_all_v3_1_symbols_7ARACNE_FAe-Unnamed_229
Genes (436): A2M, AAMP, ABCB9, ACADSB, ACOT7, ACOT9, ACTA2, ACVR1B, ADARB1, ADCK1, AGGF1, AHCY, AKAP13, ALAS1, AMD1, ANKRD29, ANKS6, AP1S2, AP1S3, AP3S2, APOM, APPBP2, AREG, ARHGEF10, ARHGEF3, ARHGEF9, ARIH1, ARMH3, ASTN2, ATF1, ATP11B, ATP1A1, ATP9B, B3GNT7, B4GALT5, BACE1, BAG2, BCCIP, BCL3, BCLAF1, BPI, BRICD5, BTD, C1R, C1orf198, CAB39L, CABLES2, CACNA1C, CALCRL, CALD1, CARD6, CARD9, CASP2, CBX7, CCDC6, CCK, CCN2, CCNB2, CCND1, CCR2, CD72, CD8A, CDC25A, CDC42BPB, CDC42EP4, CDH16, CDK14, CDKL5, CDKN1C, CDKN2A, CEBPB, CELA2B, CENPQ, CETN3, CFH, CHI3L1, CHL1, CHRNE, CIB1, CKAP2, CLCA2, CLCN1, CLDN11, CLMP, CLN8, CMKLR1, CNTNAP3, COIL, COL5A1, COL5A3, COX17, CREB1, CREBBP, CREM, CSF3, CST3, CST6, CTCF, CTSD, CXCL6, CYB5B, CYP1B1, CYP7B1, CYTH3, DCAF6, DDIT3, DHCR24, DHCR7, DHH, DHX32, DISP1, DLC1, DNAJB11, DNAJB9, DOCK8, DPP10, DPP7, DPYD, DYRK1A, E2F1, E2F8, EDRF1, EEF1D, EFHD2, EGR1, ELANE, ELN, EMC1, EMCN, EMILIN1, ENAH, ENPP1, ENTREP2, EPC1, F13A1, FAM81B, FBLN7, FBP1, FBP2, FGF22, FKBP7, FLNB, FPR3, FRMD4A, FSCN1, FUNDC1, FXR2, G3BP1, GALK1, GALNT7, GAR1, GCLM, GDI1, GGH, GIMAP6, GJA1, GM2A, GMNN, GNA12, GNE, GOLGA3, GSR, GSTK1, GTPBP3, H1-6, H2BC11, HAPLN1, HAS2, HDAC4, HDAC8, HDAC9, HEMGN, HGH1, HIP1, HJURP, HMGB2, HMOX1, HNMT, HNRNPL, HNRNPR, HOXD13, HSPB1, ICAM2, ICMT, ID1, IDO1, IER2, IFNAR2, IFTAP, IGFBP1, IGFBP2, IGFBP4, IL4I1, IL9R, ING3, INHBB, INPP5D, INTS6, IPO13, IRAG2, ITGB1, ITPK1, ITPKC, ITPRIPL2, JAZF1, JOSD1, KANK1, KCNA6, KCNS3, KIFBP, KIR2DL1, KL, KLF3, KLHL6, KLK3, KMT5B, KRT15, KRT72, KRTAP19-7, KRTAP3-1, KYAT3, LAMA3, LAPTM5, LARGE1, LARP4, LARP7, LDLR, LEF1, LGALS3BP, LHFPL2, LIF, LIPC, LIPG, LITAF, LOXL4, LPCAT3, LPXN, LRRC34, LRRC41, LRRC59, LTB, LZTR1, MACROD2, MAGEF1, MAK16, MAPK1, MARCHF6, MCL1, MCM4, MCM5, MDH2, MFGE8, MIS12, MMAA, MRPL47, MRPS18A, MRPS35, MRTO4, MT1E, MTHFD2L, MTOR, MYBL1, MYL6, MYO1C, NAV2, NAV3, NCAPG, NECAP1, NELFE, NEUROD2, NFIB, NFKBIA, NICN1, NPM1, NQO2, NRP1, NSD1, NT5C, NUCLEOLIN, NUMB, OCRL, OR4D10, OR4K17, OSR2, P3H3, PACRG, PALLD, PALS1, PCBP2, PCDHA3, PCYT1A, PDAP1, PDE5A, PDHA1, PELI1, PFDN1, PGD, PIGG, PIGR, PIK3R4, PKHD1L1, PKIG, PKP1, PLA2G4A, PLTP, PMAIP1, POLA2, POLR2L, PPA1, PPL, PPP2R5C, PRDM6, PSMD4, RAB14, RAB5B, RALGPS2, RAMP1, RASGRP2, RBBP8, RBM47, RFC2, RFC5, RNASEH2A, RNF44, RNPS1, RPL23A, RPL30, RPS6KA6, RTRAF, RYR3, SAA1, SAXO6, SBNO2, SC5D, SCAF4, SCML4, SCUBE2, SEC14L1, SEPSECS, SERAC1, SERPINC1, SHISA2, SKOR1, SLC16A11, SLC1A5, SLC25A22, SLC25A3, SLC2A1, SLC33A1, SLC35D1, SLC35E1, SLC38A2, SLC60A1, SLC6A14, SLITRK5, SMC1A, SMCO4, SNN, SNRK, SNX6, SOX12, SPATA7, SPINT2, SPIRE1, SPP1, SPSB4, SPTLC1, SQLE, SREK1IP1, SRGAP3, SRPK1, SRSF5, SSBP1, SSR4, SSX5, STX7, STXBP1, SULT2B1, SUSD4, SYNE2, SYNJ1, SYNRG, SYTL2, TAF1B, TAF7, TAGLN2, TAPBPL, TBL3, TBX1, TFAM, TGIF2, TMCC1, TMEM154, TMEM230, TMEM45A, TMEM47, TMEM54, TOP6BL, TOPBP1, TPD52L1, TRAPPC6A, TREM1, TRIM62, TRPC6, TSPAN1, TSTD1, TTK, TTL, TUBB2A, UBASH3B, UBE2D1, UBE2L3, UCK2, UFD1, ULK2, UPF3A, UQCRB, USP12, USP18, USP34, UVSSA, VAT1, VDAC1, VLDLR, VSTM2L, WDR33, XBP1, YWHAB, ZFP62, ZNF14, ZNF165, ZNF362, ZNF444, ZNF503, ZNF821, ZNF91

Column: 1476-4598-12-70-S6.xlsx-c2_all_v3_1_symbols_7ARACNE_FAe-Unnamed_230
Genes (439): ABCB7, ABCC8, ABCF2, ABLIM1, ACO1, ADGRA3, AGPAT3, AK2, AKR1C2, ANKDD1A, AOX1, AP1S2, APBB2, APOA1, ARG1, ARHGAP1, ARHGEF3, ARL4C, ARSB, ASAP1, ASF1A, ATF7IP, ATM, ATP13A2, ATP5MC2, ATP6AP2, AURKB, B3GALNT1, B4GALT5, B4GALT6, BACE2, BAMBI, BARD1, BCL2L11, BEST2, BET1, BLNK, BSPRY, C1S, C1orf210, C7, CACNA1A, CAD, CAND2, CANX, CCL2, CCL20, CD200, CD22, CD93, CDC27, CDC50A, CDH22, CDK7, CDYL, CENPH, CENPM, CENPV, CEP70, CERS6, CHD9, CHI3L1, CHMP3, CHN1, CHST2, CIITA, CLCN5, CLDN5, CLIC2, CNN1, COBLL1, COL1A1, COL8A2, COX17, COX8C, CPLANE2, CREG1, CTNNBL1, CTNND1, CTRL, CXCL8, CXCR1, CYBA, CYRIA, DAB2IP, DDIT4, DDOST, DHCR24, DHFR, DHODH, DHX29, DLC1, DMBT1, DNAJC3, DOK1, DPF2, DST, DUSP5, DUSP8, DYRK1A, EDARADD, EFCAB14, EIF1, EIF2AK1, EIF2S2, EIF3B, EMD, EML5, ENO3, EOLA1, ERBB2, ESPL1, EZR, FABP5, FAM135A, FAM76B, FAM78A, FASTK, FBXO32, FCER1A, FCGR3B, FGF4, FOXF2, FOXJ1, FRY, FUT4, FYB1, FZD2, FZD4, G6PC3, GABRD, GAS1, GBF1, GDF7, GFOD1, GIPC1, GLIPR1, GNAS, GOLGA2, GPHN, GPX4, GRID1, GRM6, GSTM1, GTF3C1, GTSE1, GXYLT1, GZMB, H2AJ, HAUS6, HDAC1, HEBP1, HLA-A, HLA-C, HOOK2, HOXB4, HPD, HPRT1, HSD17B8, HSPA8, HTRA1, HYCC2, HYOU1, IFRD1, IFT172, IL13RA1, IL1RAP, IL2RB, IL2RG, INAVA, INHBA, INHBE, INPP5J, INSR, IRAG2, IRF8, IRF9, IRS1, ISCA1, ITGA8, ITPRIP, IVD, JAG1, KCNK1, KCNU1, KDM4D, KITLG, KLF3, KLF7, KLHL21, KRT1, KRT7, KRTAP4-7, LAG3, LAMA4, LAMA5, LCAT, LEMD1, LGALS2, LHPP, LMBR1L, LMNB1, LMO2, LPL, LRG1, LRP2BP, LRP4, LRRC15, LRRC52, MAP1LC3B, MAP2K1, MAP2K6, MAP3K5, MAP7, MAPK3, MARK3, MASTL, MCL1, MDC1, MDH2, ME2, MED24, MEIS2, MFAP1, MGAT3, MGP, MIA, MLXIP, MORN4, MRPL24, MUC5B, MYH10, MYOF, MZT1, NCALD, NCAPH, NDC80, NDUFV1, NEDD8, NEDD9, NFATC2IP, NFE2, NFIA, NFIC, NFKBIB, NFYA, NREP, NRP2, NRTN, NUCLEOLIN, NVL, NXPH3, OPN3, OR4N5, OR5AN1, ORC2, OSBP, OSR1, OSTM1, PAM, PCNX3, PDCD4, PDE4C, PDGFB, PDGFC, PDGFRA, PFN1, PIGX, PKP4, PLA2G4C, PLAAT4, PLAUR, PLCB1, PLEKHA5, PLP1, PLXDC1, PNP, PNPLA7, POLA2, POLH, POPDC3, PPM1K, PPP2R5A, PRCP, PRIM1, PRKD1, PRLR, PRMT2IP, PRPF38A, PRPS1, PRSS23, PSD4, PSMA5, PSMC1, PSMD5, PSMG1, PSORS1C2, PTBP1, PTCH1, PTGER4, PTPN11, PTX3, RABGAP1, RACK1, RAP1GAP, RBMS2, RCC2, RELN, RERE, RET, RFNG, RFX4, RGS14, RICTOR, RNASET2, RNF114, RPL13A, RPL22, RPL29, RSPO2, RUNX2, RYK, S100A10, S100B, SBF1, SCAMP1, SCG5, SCUBE2, SDC4, SDCCAG8, SELE, SERPINF1, SERPING1, SERTAD4, SGO1, SH2D1A, SH2D1B, SH3BGRL2, SH3YL1, SHANK2, SIGLEC1, SIRPA, SIVA1, SKP2, SLC12A2, SLC12A7, SLC1A2, SLC25A10, SLC28A1, SLC29A1, SLC35B4, SLC41A3, SLC6A20, SLC7A5, SLC7A6OS, SLC7A7, SLN, SMIM3, SNRPB2, SNTA1, SNTB2, SNX8, SOAT1, SOX4, SOX9, SPAG6, SPAG9, SPINK1, SPINT1, SPOCD1, SRD5A1, SRGN, SRM, ST3GAL6, ST6GALNAC5, STC2, STING1, STK17B, SURF1, SVEP1, TBC1D5, TBC1D8, TBL1XR1, TCF7, TCIM, TEKT4, TENT5C, TFF3, TIMM44, TMED6, TMEM150A, TMEM92, TMPO, TNFAIP2, TNFRSF11B, TNFRSF12A, TNS2, TOB1, TOMM22, TP53INP1, TP63, TREX1, TRIM63, TRIO, TRIP13, TSPAN14, TSPAN7, TST, TTC23, TWF2, UBA3, UBAC2, UBE2K, UBE2L6, UBE3A, UCHL5, UCK2, VAV1, VAX1, VSTM4, WDR19, WIF1, WNT3, WRAP53, WSB2, XDH, YIPF6, YPEL5, YWHAZ, ZBTB43, ZDHHC11, ZFP36, ZFP36L1, ZFP64, ZFR, ZNF217, ZNF302, ZNF608, ZNF708

Column: 1476-4598-12-70-S6.xlsx-c2_all_v3_1_symbols_7ARACNE_FAe-Unnamed_231
Genes (441): AANAT, ABCD3, ACACA, ACADVL, ACOT9, ACSL1, ACTG1, ACTG2, ACTL8, ADAM10, ADD1, ADIRF, AKR1B1, ALOX5AP, ALPL, AMD1, AMMECR1L, ANKLE2, ANKRD1, ANXA3, APOL1, APOL6, AQP3, ARHGAP22, ARHGAP23, ARHGAP6, ARHGEF12, ARPC1A, ASB16, ATF7IP, ATP10B, ATP1B1, ATP5PO, ATP6V0E1, B4GALT5, BARD1, BBOF1, BCAT1, BCHE, BCL2, BCL2L1, BCL2L2, BCL6, BCLAF1, BIRC3, BOK, BRD2, BRD8, BRD9, BRWD1, C11orf24, C1QC, C8A, CA8, CACNA1F, CALCRL, CAMTA1, CAP1, CASTOR1, CAVIN1, CCL3, CCT6A, CD1D, CD2, CD34, CD36, CD40, CD44, CD52, CD55, CD72, CDC25A, CDC37L1, CDC45, CDC50B, CDK19, CDK2AP1, CDK4, CDKN3, CELF1, CENPE, CERS6, CFAP20, CFB, CFH, CFI, CHI3L1, CHRND, CIB1, CMTM7, CNIH1, CNOT9, COMP, CPLX2, CPNE1, CRIPT, CRLF1, CSE1L, CSMD1, CTDSPL2, CTH, CTSA, CXCL12, CYB5B, CYB5R1, CYB5R3, CYS1, CYTL1, DAZAP2, DDIT4, DDX18, DNAJB12, DNER, DOC2B, DOP1B, DPYD, DSEL, DTL, DTNA, EBF1, EBNA1BP2, EDIL3, EHD1, EHF, EIF2AK3, ELMO3, EMG1, ENKD1, EPM2AIP1, ESRP1, ETFB, ETS1, EVI2B, EVI5, FABP7, FAM168B, FANK1, FBXL5, FBXO8, FCHO2, FHL1, FKBP4, FKBP7, FKBP8, FOS, FOXN2, FUT4, FYB1, FZD4, GADD45A, GAPVD1, GATAD2A, GCAT, GIGYF2, GNPDA1, GPR161, GPR171, GRK5, GSTM3, GTF2IRD2B, GTSE1, H3-3A, H3C6, H4C6, HAPLN3, HDAC9, HEBP1, HLA-A, HLA-DQA2, HLA-DRB1, HMGB3, HMGCR, HNRNPA1, HOXA1, HOXA4, HYOU1, ID3, IDH3B, IER2, IFI44L, IFIT2, IFT56, IL1B, IL1R1, IMP4, INSRR, ITGBL1, JPH1, KANK2, KCNJ11, KDF1, KHDRBS3, KIF2A, KLF2, KLK10, KPNA6, KRI1, LAMTOR5, LBR, LGALS3BP, LIMD1, LIME1, LIN7C, LNX1, LPIN2, LRPPRC, LRRC41, LTA4H, MAGED2, MAGEL2, MANSC1, MAPK11, MAPK8, MAPT, MARCHF2, MATN2, MBD3L2, MBOAT7, MCAM, ME1, MEAK7, MEF2C, MEGF11, MEOX1, METTL18, MFAP4, MFAP5, MFSD2A, MLF2, MLYCD, MMUT, MRPS22, MSMO1, MTHFD1, MUS81, MYEOV, MYG1, MYL1, NAT2, NAT9, NDP, NDUFA8, NEBL, NECTIN2, NETO2, NFKBIE, NHERF1, NINJ1, NKAIN1, NLRP2, NMU, NPAS1, NPTN, NR2F1, NRGN, NRP1, NSD1, NTSR2, NUB1, NUP107, NUP43, NXF3, NXN, OAS1, OGFOD1, OLAH, OMP, OR11G2, OR4F17, OSMR, OTX2, OXCT1, P3H1, PABPC1L, PAFAH1B3, PALLD, PBX2, PCDH9, PCNA, PCSK1, PCTP, PDIA6, PDK4, PDZD2, PELP1, PEX11B, PFN2, PICK1, PIMREG, PKP2, PLEKHA7, PLLP, PLOD3, PLPP2, PODXL, POLD3, PPM1F, PRLH, PRPS2, PRSS8, PSMA3, PSMD13, PTCD3, PTGFR, PUDP, PUM3, PYCARD, PYCR1, RAB11B, RAB26, RAB3D, RAI14, RALY, RAP1B, RASL10A, RBMS1, RELN, RET, RHOBTB1, RNASET2, RNF31, RNGTT, RORC, RSAD1, RSAD2, RSPO3, SASH1, SEC61A2, SERBP1, SERPINE1, SETBP1, SH3TC1, SHTN1, SIMC1, SIRPA, SIX2, SLC19A2, SLC1A1, SLC26A2, SLC2A10, SLC35A3, SLC38A1, SLC38A4, SLC38A5, SLC39A4, SLC39A8, SLC4A11, SLC6A6, SLC7A5, SLK, SLX4IP, SMAD1, SMAD6, SMARCC1, SMC1A, SMC2, SNRNP40, SNX17, SOCS1, SORL1, SPRY2, SPTBN2, SPTLC2, SRM, SRSF4, SSH3, SSR3, ST3GAL5, ST6GAL1, STARD7, STK35, STMN1, STMP1, STXBP2, SUN1, SYBU, SYDE1, SYDE2, SYNE1, TAFA5, TARDBP, TEAD4, TEX30, TFPT, TGM1, THAP11, THBS2, THEMIS, TM7SF2, TMEFF1, TMEM106C, TMEM158, TMEM38B, TMEM8B, TMF1, TMIGD1, TMX1, TNNT1, TNPO3, TPX2, TRA2B, TRAF3, TRIAP1, TRIM25, TRIP13, TSLIG3A, TSPAN2, TTC17, TTF2, TWSG1, UBASH3B, UBE2O, UGT2B15, USP1, USP22, VAMP1, VAMP5, VASH1, VPS4B, WDR12, WDR48, WDR74, WNT4, WNT5A, WWC2, XIAP, XPO1, YIPF3, YPEL2, ZBTB14, ZBTB16, ZBTB4, ZCCHC3, ZFP36, ZFP36L1, ZNF17, ZNF23, ZNF274, ZNF318, ZNF641, ZNF827

Column: 1476-4598-12-70-S6.xlsx-c2_all_v3_1_symbols_7ARACNE_FAe-Unnamed_232
Genes (428): AARS1, ABCB9, ABCC3, ABHD2, ADAM10, ADCY8, ADIRF, ADRA1B, AIMP2, ALOX5AP, ALYREF, AMHR2, ANGPTL6, APEX1, AQP1, ARHGDIA, ARHGEF18, ARID4B, ARPC4, ARPC5L, ARRDC2, ASPA, ASPH, ASRGL1, ATOH8, ATP1B2, ATP5F1A, ATP5PD, ATXN7L3, AURKA, AVP, BAALC, BASP1, BAZ1B, BCL2L1, BCOR, BICD2, BMP7, C17orf58, C19orf18, C1orf35, CACNA1S, CACYBP, CALCOCO2, CAP1, CAP2, CASP1, CBX3, CCL25, CCL3L1, CCND3, CCNG2, CD53, CD83, CD9, CDC37L1, CDC6, CDH26, CDK13, CDK19, CDK2, CDK5R1, CELF1, CENPV, CEP85, CFAP20, CFAP299, CHST2, CLCA1, CLN8, CMTR2, COL1A1, COL1A2, COL4A1, COX7A2, COX8A, CRIP1, CSF1R, CWF19L1, CXCL2, CXCL8, CXXC5, CYTIP, DBI, DCPH1, DDIT3, DDR2, DDX21, DDX5, DHRS2, DNAJB2, DSG2, DYNC1LI1, E2F4, ECHS1, ECT2, EDIL3, EDN1, EFCAB3, EFEMP1, EFNB1, EGR1, EIF3A, EIF3F, EIF4EBP2, ELF2, ELP1, ENO1, ENO2, ENPP3, ENTPD2, EPB42, EPS15L1, ERG28, ERO1A, ETNK1, EVL, EXO1, F2R, FAM13A, FANCI, FASTKD4, FBN3, FBP1, FBXW7, FCGR1A, FEN1, FERMT2, FEZF1, FKBP4, FLRT2, FOXJ3, FSHB, FUNDC2, FYN, GABRR2, GAL, GCH1, GDE1, GDPD5, GGA2, GLI2, GMPR2, GNA13, GNA14, GNAI1, GNG10, GORASP2, GOT1, GOT2, GPN1, GPR88, GSPT2, GSTA4, GYS1, H2BC11, H2BC15, HBA1, HCFC1, HERPUD1, HIPK1, HLA-DQA1, HMGA1, HMGCL, HNRNPF, HNRNPM, HOMER1, HOMER2, HOXA5, HOXB4, HRH3, HSD11B1L, HSP90B1, HSPA9, HSPB8, HYAL2, HYI, IFI16, IFITM2, IGFBP1, IGFBP5, IL1R2, INHBA, INTS3, ITM2A, ITM2C, ITSN1, JAK1, JRK, KIF23, KIN, KLF5, KRT13, LARP4B, LDHA, LDHB, LGALS3BP, LGALS8, LIF, LIMS1, LMO2, LRAT, LRIF1, LRRC17, LRRC59, LSM14A, LTC4S, LY6E, LYST, MAP2K1, MAP4K5, MAP7D1, MAPK12, MEF2C, METTL1, MFF, MICALL1, MLC1, MMP12, MOGS, MPP1, MPST, MRPL18, MRPS16, MSH4, MT3, MTHFD2, MTMR14, MXI1, MYO1F, MZB1, NAB1, NCAPG, NCOA2, NDRG1, NDST3, NECAP2, NEGR1, NELL2, NFASC, NFKB1, NFKBIZ, NINJ2, NKAPD1, NKIRAS1, NMRK1, NOTCH1, NOTUM, NRAS, NRL, NRP1, NSG1, NSUN4, NT5C2, NTNG1, NUMA1, NUP155, NUPR1, NUSAP1, OLFM1, OR51G2, OR5AU1, OSBP, OSBPL1A, OXR1, P4HA3, P4HB, PABPC1L, PANK1, PARD3B, PCDH1, PCGF5, PDGFC, PDGFRA, PEBP1, PFKM, PHF23, PHYHD1, PIP4K2C, PIP5K1A, PKIG, PLOD3, POGK, POLA1, POLR2I, POSTN, POU2F3, PPM1F, PPM1H, PPP2R2D, PPP2R5A, PRC1, PRDX1, PRKAR1A, PRODH, PRPS1, PSAP, PSMD7, PTBP3, PTP4A1, PTPN21, PTPRE, QPRT, RAB11FIP1, RAD1, RASAL2, RBM3, RBPMS, RDX, REST, RFC5, RGS10, RHCG, RNASE4, RNF19A, RNF19B, RPL23, RPL8, RRAS2, RRM2, RSRC1, RTKN2, RUNX2, S1PR3, SCCPDH, SCML1, SCYL2, SEL1L3, SELENOO, SELENOP, SEPTIN11, SERPINB11, SERPINB5, SF3B3, SIM2, SIRT3, SIX1, SIX6, SKP1, SLC16A1, SLC1A3, SLC22A6, SLC25A28, SLC25A4, SLC25A46, SLC2A3, SLC38A2, SLC40A1, SLC9A1, SLCO3A1, SORD, SOX4, SPAG9, SPRR4, SRGN, SRRT, SRSF2, SRSF7, SSB, SSTR1, SSX2IP, STAMBP, STAP1, STT3A, STX3, SUMO1, SYT11, SYT12, TAF1D, TANC1, TCP1, TENT5C, TES, THAP11, TIFA, TIMM44, TIPIN, TJP2, TLR2, TM2D1, TMEM106B, TMEM184A, TMEM259, TNFRSF11B, TNFRSF1B, TNFRSF8, TNRC6A, TPCN1, TPM4, TRA2A, TRIM17, TRIM31, TRMT1L, TRPS1, TSNAX, TSPAN7, TSPO, TTC39A, TTI2, TUBA3C, TXNDC12, UBALD2, UBE2E3, UBE2Q2, UBE3C, UBL4B, UFD1, UNC5B, URI1, UROD, USP28, VAMP2, VANGL1, VANGL2, VASN, VIM, VWA1, WDR11, WNT10A, WWTR1, YPEL3, YWHAE, YWHAQ, ZDHHC12, ZFP36L2, ZMYND10, ZNF18, ZNF585A

Column: 1476-4598-12-70-S6.xlsx-c2_all_v3_1_symbols_7ARACNE_FAe-Unnamed_233
Genes (429): AACS, ABCE1, ABHD10, ACER3, ACKR3, ACO1, ACSL1, ACTR2, ADAMTS17, ADCY4, ADCY7, ADGRF5, ADGRL2, ADH5, ADRM1, AGR2, AGTPBP1, AHR, AIMP2, AK1, AKR7A2, ALDH1L1, ALPI, AMD1, AMMECR1, AMT, AMY1B, ANGPT1, ANKRD10, ANO10, ANXA11, ANXA5, AP1G2, APBB2, APPL1, AQP1, ARMC12, ASAP2, ASPM, ATP1B3, ATP6AP1, ATP6AP2, ATP6V0A1, BAG3, BAZ1B, BAZ2B, BBOX1, BCAP31, BCAS4, BCL11B, BCL2, BCL2A1, BIRC7, BOP1, BTN2A1, BUB3, C1QL2, CAB39L, CACNA1H, CACNA1I, CACNB1, CAD, CAMK1, CANX, CAPZA2, CASP4, CAVIN2, CCDC122, CCL4, CCN1, CCNF, CCPG1, CD207, CD3G, CD86, CDC37L1, CDC73, CDK1, CDKN1B, CECR2, CENPA, CENPI, CEP55, CERS4, CHL1, CHMP4A, CHPT1, CIP2A, CITED2, CKLF, CLDN3, CLDN4, CLNK, COPB2, COX8A, CPXM2, CSF2RA, CSNK1D, CTDSPL2, CTNND1, CYLD, CYP26B1, DCK, DCPS, DCUN1D5, DDB2, DDR1, DDX3X, DHDDS, DNAJB2, DNM2, DPY19L4, DTX3L, DXO, DYNC1LI1, DYNC1LI2, EBNA1BP2, EDN2, EDNRB, EEF1E1, EHD2, EIF2AK2, ELANE, EML4, ENC1, ENTPD1, ENY2, ERAP1, ERBB3, ETV5, F2R, FAH, FAM120AOS, FAR1, FCN3, FCRL4, FEZ1, FH, FHL1, FJX1, FKBP11, FLCN, FMOD, FNBP1, FOSL1, FOXN3, FSHR, FZD5, G0S2, GALNT10, GAS2L3, GBP4, GCSH, GGNBP2, GH2, GHR, GJB2, GNA14, GOLT1B, GPD2, GPN3, GPNMB, GPR155, GRB10, GRM7, GSK3B, GTSE1, H2BC11, HABP2, HACD3, HDAC4, HDDC3, HES2, HGS, HMGB3, HMOX1, HNRNPH1, HNRNPK, HOPX, HS6ST1, HSH2D, HTRA3, HYCC1, IER3, IER5L, IFI6, IGFBP4, IL1R1, IL33, INHA, INPP4A, INSIG1, IPO9, IRF4, ITGB5, JPT1, JUNB, KALRN, KBTBD8, KCNK3, KCNMA1, KDM1A, KHSRP, KIAA0040, KIFBP, KMT2E, KRT17, KRT18, LACTB, LAMC1, LDB2, LIG3, LPGAT1, LPXN, LRR1, LRRC8D, LRRFIP1, LTA4H, LY6E, MACROH2A1, MAGEB3, MAGEH1, MAML2, MANF, MAP2K2, MAP3K20, MAP3K5, MAP4K1, MAPKAPK5, MAPRE2, MARCO, MBNL1, MCM3, METTL17, MGP, MLANA, MLC1, MOB3C, MOCOS, MOSPD3, MPL, MRPS27, MRTO4, MSH2, MTAP, MTUS1, MYCBP2, MYL6B, MYO1G, MYOF, MZF1, NAA10, NAA40, NADSYN1, NARF, NAT1, NDST1, NDUFS6, NEBL, NEK3, NFE2L1, NINJ1, NNT, NOTCH3, NR2C2AP, NUDT7, NUP37, OMG, OPA1, OPALIN, OR4M2, OR5AR1, OSGEPL1, OTULINL, PADI4, PBX2, PCK2, PCOLCE2, PCYT1B, PEX13, PEX6, PHF20, PHGDH, PHIP, PIK3R5, PIP4K2A, PLA2G12A, PLAU, PLIN3, PLSCR1, PMF1, PML, POLR1A, POLR3A, PPIH, PPP2R3C, PPP4C, PRDX6, PRKAR2A, PRMT1, PROM2, PSMD8, PTPN7, PWWP2B, PYCR1, RAN, RANBP1, RAP1A, RAPGEF5, RASSF2, RCAN1, RCN3, REEP1, RFC4, RGS4, RHBG, RIPOR1, RNASE4, RNF125, RNF19A, RNMT, ROBO1, RPA3, RPL18, RPL36, RPS11, RPS21, RPS6KA1, RRAD, RRAGD, RRP15, RTL3, RTN4RL1, RXFP3, RXRA, SAC3D1, SAMHD1, SATB1, SC5D, SCCPDH, SEC24B, SECTM1, SELENOW, SERPINA1, SERPINB5, SF3A3, SFXN1, SGCE, SIKE1, SKP2, SLC22A8, SLC30A4, SLC35A3, SLC38A6, SLC41A1, SLC6A15, SLC6A17, SMCO4, SNX21, SOCS4, SORCS1, SPG7, SPINK5, SPOCK2, SPON1, SRGN, SRSF7, SRSF8, SSR4, SSX3, ST3GAL6, STAP1, STAT3, STXBP2, STXBP3, SVBP, SYN1, SYNPO2, TAPT1, TCN2, TCTN2, TET2, TFPI, THBS1, TIMM22, TIMM8A, TIPARP, TM2D2, TMEFF1, TMEM176A, TMEM51, TNIK, TNNT1, TOMM40, TPP1, TRAPPC3, TRIM2, TRIP12, TRUB1, TSC22D1, TST, TTLL12, TUBG1, TWF1, UBA52, UBP1, UCKL1, UNC45A, UPK3A, VDAC3, VIPR2, VPS37D, VTCN1, WNT5A, WRN, XRCC4, YWHAZ, ZBTB10, ZBTB35, ZFP69B, ZMIZ1, ZNF148, ZNF19, ZNF202, ZNF319, ZNF451, ZSWIM7, ZWINT, ZZZ3

Column: 1476-4598-12-70-S6.xlsx-c2_all_v3_1_symbols_7ARACNE_FAe-Unnamed_234
Genes (429): ABCA2, ABCA3, ABCD3, ACAA1, ACE, ACSL3, ACY1, ADAM10, ADGRA3, AHSA1, AKAP9, ALDH3A1, AMH, AMMECR1, AMOTL2, AMPD2, ANGEL1, ANGPT2, ANXA5, ANXA7, APLF, APLP2, APOBEC1, AQP1, ARF6, ARID3A, ARPC2, ATP5F1D, ATP5IF1, ATP6V1E1, ATR, AXL, B4GALNT4, BBOX1, BCL3, BOLA3, BTN3A2, BTRC, C10orf67, C11orf16, C1QTNF3, C1QTNF6, C7, C7orf57, CACNA1H, CACNA1S, CALR, CAST, CAT, CBFA2T3, CCDC122, CCDC158, CCDC174, CCL25, CCL5, CCM2, CCNB1, CCND1, CCT6B, CD36, CD40, CD96, CDC6, CDH6, CEBPB, CEBPG, CELF4, CELSR3, CENATAC, CEP41, CERK, CFB, CFHR2, CFL2, CGNL1, CHD1L, CHD9, CHST1, CHST2, CMA1, CMBL, CNIH1, CNTN1, COL19A1, COL4A4, COL5A1, CORO1A, CRABP1, CRHR1, CRY2, CRYBG2, CSAD, CSNK2B, CST3, CTSO, CXADR, CXCL1, CXCL3, CYTH4, DCT, DDAH1, DDX1, DENND4C, DEPTOR, DHRS7, DHRS7C, DIO2, DMAP1, DNAJB9, DNAJC10, DNMBP, DPCD, DPYSL2, DTYMK, DUSP22, DUSP23, DUSP7, DYNC1H1, DYNC2I1, EGR2, EIF2S1, ENO2, ENPEP, EPAS1, EPB41, EPB41L5, EPDR1, EPG5, EPHA4, EPS8, ETNK2, EVA1A, F3, FAAH, FAM13A, FAS, FBLN5, FDX1, FERMT1, FLVCR2, FN3K, FNDC4, FOS, FOXG1, FPR1, FRMD4A, FSTL3, FUCA1, FUT6, FZD3, GAD2, GADD45A, GART, GAS1, GAST, GATB, GFI1, GHRHR, GLCE, GLS, GNA15, GOLGA2, GP5, GPAT4, GPR27, GRM1, GTF2H2, GULP1, GYPA, H1-0, H4C3, HERC5, HIGD2A, HJURP, HOMER2, HP1BP3, HPCAL4, HSBP1, HSPA1B, HTATSF1, ID1, ID3, IDH3B, IFITM1, IGF1R, IGL, INHBA, INPPL1, IRS1, IRX4, ITGAL, JUP, KCNE1, KCNJ15, KCNN2, KCNN4, KIAA0930, KIF1B, LAMA5, LAPTM4B, LGALS3, LGALSL, LIG1, LIMD1, LIN54, LIPT2, LMBR1, LMBR1L, LOX, LRRC8E, LSM6, LY6E, MAP2K6, MAP3K7CL, MAP4, MCOLN3, MDK, ME2, MED27, MGAT2, MIA3, MICAL1, MKRN2, MLC1, MLLT10, MMACHC, MMP16, MMP3, MPZL3, MRPL28, MRPS18A, MS4A2, MSH2, MSI2, MSMB, MSX1, MT1G, MT2A, MTX1, MUSTN1, MXRA5, MYB, MYBL1, MYDGF, MYLIP, MYO6, NAXD, NCR2, NCS1, NDP, NEDD9, NFKB2, NID1, NLK, NOS1, NOX4, NPNT, NR2F6, NR4A1, NSD2, NT5DC3, NTNG2, NUF2, NUP43, NUP62CL, OGFOD3, OR13F1, OR2AE1, OR4F6, OR52A1, ORC2, ORMDL1, OSBPL1A, OTC, OXA1L, PABPN1, PAFAH1B2, PAK1, PCDH12, PDCD4, PDE12, PDLIM5, PERP, PFKM, PFN1, PGCKA1, PHB2, PHYHIPL, PIGV, PIGW, PINK1, PLA2G3, PLCB1, PLXNB2, PNPLA6, POLR1C, POLR2G, PPP2R5C, PRC1, PRDX6, PRICKLE2, PROS1, PRRC1, PRRC2C, PRSS3, PSMB9, PSMD8, PSMD9, PSMG1, PTP4A3, PTPRG, RAE1, RASD1, RASSF7, RBBP6, RBM24, RDX, RGMA, RNF144B, RNH1, RPL29, RRP15, RTP4, SCG2, SEC14L1, SEL1L3, SESN3, SET, SGMS1, SH3KBP1, SHE, SHOC2, SHOX, SIDT2, SLC10A7, SLC12A8, SLC1A3, SLC1A4, SLC25A33, SLC2A10, SLC2A2, SLC44A3, SLC4A7, SLC6A15, SMAD7, SMC3, SMPD1, SNX3, SOCS2, SPAG16, SPOCK3, SPRED2, SPRY4, SRSF1, SSBP2, SSX2IP, ST14, ST3GAL2, STAT3, STC2, STEAP3, STRIP1, SUPT20H, SYK, SYN2, SYNE2, SYNPO, SYT3, TACR2, TBC1D22B, TBC1D4, TBC1D9, TCOF1, TEAD2, TFAP2E, TGFB3, TIMP1, TLL2, TMEM259, TMEM67, TMPO, TNFRSF10D, TNFRSF1A, TNIP2, TNS3, TOR1AIP1, TPI1, TRA2A, TRAF5, TRIB1, TRIM13, TRPV2, TSPAN10, TSPAN3, TSPAN5, TSPO, TSPYL5, TTK, TUBA4A, TUFM, TUFT1, UBA7, UBE2C, UBE2T, UBE4A, UBL3, UBR2, UNG, UQCRH, UROC1, USP19, VAPB, VEGFA, VHL, VLDLR, VPS45, VPS54, WIPF1, WNT16, WT1, XPO1, YARS1, ZBTB44, ZNF18, ZNF20, ZNF536, ZNF562, ZNF598, ZNF710

Column: 1476-4598-12-70-S6.xlsx-c2_all_v3_1_symbols_7ARACNE_FAe-Unnamed_235
Genes (428): ABCD2, ACO1, ACSL3, ACSL5, ACVR1, ADD3, ADIPOQ, ADNP2, ADRA2B, ALG14, ALOX12, AMDHD2, AMZ2, ANK2, ANKRD13D, ANLN, APOL1, APPBP2, ARF3, ARLN, ARRB2, ATP10A, ATP2B1, ATP5F1C, ATP5F1E, ATP5IF1, ATP6V1A, B4GALT1, B4GALT2, BAG6, BAIAP2L1, BAP1, BATF3, BCL2A1, BLOC1S1, BTN3A3, BTRC, BZW1, C10orf95, C19orf53, C1QB, C1orf115, CA1, CACNA1G, CACNA1H, CALML3, CAMSAP2, CAPG, CAPN9, CAVIN3, CBFA2T2, CCL17, CCL7, CCNC, CCND1, CDC123, CDCA5, CDH4, CDK1, CDK5, CDKN2B, CDKN2C, CEACAM1, CEBPG, CELA2A, CFAP298, CHAMP1, CHMP1B, CHRNA9, CHST15, CHST3, CIDEC, CLDN23, CLIP2, CLK2, CMC2, COL1A1, COL4A2, COPS4, CRYBA4, CSF2RA, CSRNP1, CST1, CTDSP2, CTSB, CTSC, CTSF, CTSL, CX3CR1, CXCL2, CXCL5, CYP3A43, DDR2, DIRAS1, DKC1, DMTN, DNAJC9, DNMT1, DUSP9, DUX1, DYNC1H1, DYNLT3, EBP, ECE1, ECM1, EDEM2, EFEMP2, EHBP1L1, EIF2S1, EIF2S2, EIF4E, ELAC2, ELF4, ELL, ENTHD1, EPHA7, EPOR, EPRS1, ERCC1, ERCC3, ESD, ETF1, F11R, FAIM2, FAR1, FBXO44, FEN1, FGFRL1, FKBP6, FNDC1, FOS, FOXQ1, FSTL1, FXR1, G0S2, GADD45G, GAS2L3, GBP7, GCSH, GJC1, GPC6, GPR37, GPX8, GSTM3, GSTP1, H1-0, HBEGF, HBP1, HIKESHI, HJURP, HLA-DRB5, HMGCL, HMGN4, HOXA11, HOXA9, HOXD3, HPCAL1, HPGDS, HSBP1, HSD17B11, HSPB2, ICOSLG, IDI1, IDS, IFTAP, IL13RA1, IL2RA, IL2RB, INCENP, INF2, INHBA, INPP1, INPPL1, INSIG2, IQGAP1, IRAK4, IRX3, ISL2, ITCH, ITGB7, KANK1, KAT6A, KBTBD12, KCNG1, KCNIP1, KCNK1, KCNK3, KIF22, KIF3A, KLF3, KPNA4, KYNU, LAD1, LAMC2, LAPTM4A, LARP7, LDLRAD3, LDOC1, LOX, LPAR3, LPXN, LRRC59, LSR, LTBP2, LTN1, MAD2L1, MAGEL2, MAML1, MAN2B1, MAOB, MAP1B, MAP1LC3A, MAP2, MARCHF6, MAS1, MATCAP2, MBNL2, MBOAT2, MCM7, ME3, MED6, MEX3B, MFHAS1, MIEN1, MLC1, MMP14, MPHOSPH6, MRPL50, MRPS12, MRPS30, MS4A3, MS4A6A, MTMR4, MUS81, NADSYN1, NCAM1, NCF2, NCF4, NECTIN3, NEDD4, NETO2, NEUROG3, NEXN, NFIA, NFYB, NIPAL3, NLRP3, NME1, NOP56, NOS2, NPM1, NR5A2, NRARP, NTN4, NTRK2, NUDC, NUDT6, NUMA1, NUP85, NVL, OR4F15, OR51E2, OR6C3, OXSR1, PAIP2B, PAK1, PAK2, PALLD, PARVB, PCBP2, PDGFB, PDGFRB, PER2, PHLDA2, PIP, PKMYT1, PLIN2, PLK1, PLOD2, PLPPR4, PNPLA8, PODXL, POLH, PPARA, PPP1R3C, PPP2R5B, PRDX1, PRIM1, PRKAA2, PRKCZ, PRNP, PSIP1, PSMD10, PTGES2, PTK6, PTPRC, PTRH2, RAB27A, RAB33A, RAB4A, RAP1GDS1, RAP2B, RASEF, RASGRP2, RASL11B, RBM18, RHBDD2, RHBDF2, RHOB, RHOF, RIMS3, RNF183, RNF19B, RNF4, ROR2, RP2, RPA2, RPS27, RPS4X, RRBP1, RSAD2, RSL1D1, RWDD2A, S100A1, S100A5, SARDH, SATB2, SAXO6, SBK1, SCRG1, SDE2, SEC14L4, SEC61A2, SEPHS2, SEPTIN5, SEPTIN7, SERF1A, SERPINH1, SETD7, SHFL, SKA2, SLC12A2, SLC22A1, SLC2A3, SLC35A3, SLC39A8, SLC46A3, SLC47A1, SLC4A8, SLC75A1, SLC7A10, SLITRK1, SMC3, SNRK, SNRNP25, SOCS2, SOX4, SOX9, SP100, SPA17, SPDL1, SPRED1, SPRR1A, SQLE, SRPX, SRSF3, SSBP2, SSR1, ST6GALNAC3, STAB1, STOML2, SUB1, SUCO, SYNE1, SYNE4, SYT1, TAF9B, TAGLN2, TAOK1, TBCA, TCF21, TCP1, THEMIS2, TIMM17A, TKT, TLX2, TM2D3, TMC8, TMCC2, TMEM86B, TMF1, TMTC3, TNFRSF19, TNPO2, TOX4, TPM1, TPM3, TPST2, TRAPPC4, TREH, TRIP13, TXNRD2, UBAP2L, UBE3C, UBL3, UBR3, UQCRB, USP2, VASH1, VAV3, VEGFB, VEGFD, VGLL1, VSIG10, WEE1, WT1, XRN1, ZAP70, ZBTB20, ZBTB24, ZDHHC7, ZEB1, ZMYND11, ZNF23, ZNF281, ZNF454, ZNF512B, ZNF623
